Source: Rummagene, which extracts columns of genes from supplementary tables. Genes are given as human symbols even where the study used another organism, and not in the table's order.

Genes (6): FCER1G, TRPV1, TLR4, ENO2, PTK2B, SYK
Column: JDB-16-e13506-s001.docx-1-Biomarker_name

Paper: PMC10925884
